Paper: PMC10117673
Gene lists read by software from the paper's tables and supplementary files (Rummagene). Names were converted to human gene symbols, whatever the organism studied; row order is not kept.

Column: Table1.docx-2-Gene
Caption: Click here for additional data file
Genes (10): RAB12, LCE3D, GTPBP10, FAM133B, SERPINB4, BTLA, CEACAM1, HMGB1, NEGR1, CLEC4D

Column: Table1.docx-3-Gene
Caption: Click here for additional data file
Genes (10): C1QB, ANAPC15, COL1A2, GAS1, PPP1R7, FOXD1, HMGN2, TUSC2, FGA, SPP1

Column: Table1.docx-4-Gene
Caption: Click here for additional data file
Genes (10): CHL1, EPHB1, CREB1, COL1A1, CAMKK2, MAST2, CAMK4, MDGA1, MYBPC3, NFRKB

Column: Table1.docx-5-Gene
Caption: Click here for additional data file
Genes (10): PTGER4, COL11A2, MUSK, ANKRD22, PKMYT1, MT1E, SRSF4, RUVBL1, EPHA1, SPINK1

Column: fgene-14-1139626.nxml--Gene
Caption: we filtered the DEGs output by determining a cutoff threshold from the p-values <0.05. **Table 9**  The top-10 predicted therapeutic targets for lung cancer identified as DEGs and ranked based on their p-value. We also provide: FDR, an adjusted p-value, as a correction of the expression level; LogCPM (the log count per million), a measure of expression level; and logFC (the log fold-change), which is the log difference between the normal and primary tumor groupsONECUT2CAV3ACMSDHIST1H2BLCACNA1SMAATS1CNTN5ALDH8A1EPHA5RPL10L
Genes (10): CFAP91, ACMSD, RPL10L, ONECUT2, ALDH8A1, CAV3, CNTN5, H2BC13, EPHA5, CACNA1S
